Gene lists read by software from the paper's tables and supplementary files (Rummagene). Names were converted to human gene symbols, whatever the organism studied; row order is not kept.

Genes (13): CHGA, GCG, GCK, GUSB, IAPP, INS, ISL1, MAFB, NANOG, NEUROD1, SOX17, SOX9, SST
Column: v1.xml-Table_2-End_of_Stage

Paper: PMC8529911
